Source: Rummagene, which extracts columns of genes from supplementary tables. Genes are given as human symbols even where the study used another organism, and not in the table's order.

Genes (6): SNTB1 CTNNB1 AKT1 SRC YAP1 MAPK1
Column: 12967_2024_5548_MOESM1_ESM.docx-3-A

Genes (6): YAP1 AKT1 TP53 CTNNB1 SRC MAPK1
Column: 12967_2024_5548_MOESM1_ESM.docx-3-B

Paper: PMC11566567
